Paper: PMC10244723
Source: Rummagene, which extracts columns of genes from supplementary tables. Genes are given as human symbols even where the study used another organism, and not in the table's order.

Column: Table_8.xlsx-Sheet0-Unnamed_2; Table_9.xlsx-Sheet0-Unnamed_2
Caption: Click here for additional data file
Genes (13): PITX3, SLC6A3, GDNF, POMC, TH, CCL11, SNCA, ALDH1A1, NR4A2, NONO, BDNF, DTX2, NEUROG2

Column: Table_5.xlsx-Sheet0-2000-2023_QIAGEN_All_rights_reserved
Caption: Click here for additional data file
Genes (2138): COL18A1, F3, MED28, DHCR24, MMP14, MBTPS1, HOXA4, ADORA2B, TSC2, ODC1, MAT1A, SNX9, NSD1, ABCA1, CHRM3, SPON2, ARAP1, LGALS4, ATG7, PRDM16, FLT1, LGALS1, FOXQ1, FSHR, MAX, SPINT1, RETNLB, CD38, TCF7L2, ACTN4, HNF4A, MFN2, STING1, BRCA1, ZBTB18, NEUROG3, GJA1, VCL, ARHGDIG, PRDM1, ACO1, MUC2, RAD51C, OGT, FGFR2, ROR2, POU5F1, LY6K, PRKAG3, MYCT1, NFKBIE, ONECUT2, CALCA, ECE2, FXN, SECISBP2, BACH1, ORC2, IL15, SCGB1A1, MAFF, TBX5, GZMA, EIF4E2, EFNA5, KCNK2, APBB1, ZMYND10, ZMPSTE24, OVOL2, NRP2, CDK9, MSTN, PGRMC1, SP4, STK11, RFX1, SMAD4, TRPC4AP, GATA4, PPDPF, FBXW7, CTNNBIP1, BGN, INHA, IL4, TIMP2, C1QA, EFNA2, LRP6, NPPC, CSF3, ZDHHC7, WWOX, SLC39A9, TRAP1, CAMK2D, PHF6, CLDN5, SLC29A1, SIPA1, MEX3A, ZNF768, CD36, SPDEF, TFAP2D, OGA, PTPN11, EFEMP1, CXCL12, RELA, COL2A1, JUNB, TP53BP2, POU2F1, FZD7, FOSB, SOX9, MAPK7, HRH3, ADRB2, WFDC1, CTNNB1, CLCN3, CEBPD, ZEB1, FAS, APC, NF1, CD44, IKBKB, AGRP, MYL2, FGF3, HSPB6, DCN, TNS4, RHOJ, ARHGAP4, ORC4, PTGES, CHD4, USP38, PIK3CG, EPRS1, SEPHS1, GPER1, CRB2, MITF, ZNF429, TCF4, P4HB, IL2, POU2F2, NSD3, BCAP31, MTG1, RLIM, NUBP1, USP1, HSPB8, SYNCRIP, CXCL3, KLF6, MTF1, SFTPA1, SMTNL1, PACSIN2, CXCL5, MMP7, PTX3, TRAF6, PFDN4, ADORA2A, EGLN3, SHC3, KLF1, POMGNT1, SMAD2, TRIM54, IFRD1, QPCT, DUSP9, ENAH, GPX4, DDIT3, APOC3, RHOB, IL5, PNPLA2, CYRIB, LSM10, CDKL2, STX6, ARCN1, PDCD10, AKR1C3, TNF, TAFAZZIN, CDK7, WBP11, FGF13, RCAN1, KLF4, FOXO3, CA9, PKNOX1, EFNA4, GFAP, EIF4E, PAX5, FGF2, COL5A1, GNA13, WWTR1, SP2, DEF6, SELENOH, ESRRA, PREX1, LIMA1, MAPK8, USP29, HMOX1, NECAB3, FEV, ZNF85, JAG2, BDKRB2, DOT1L, IL36R, VGLL4, MAPK1, IL17A, MARCHF5, ABCC8, VEGFA, BAG1, NPM1, POLDIP2, POLD4, SMAD3, RECQL, STAT6, CUX1, VPS25, PELP1, HNRNPAB, ITGA9, FTH1, IFITM1, FBXO42, HAVCR1, MANF, RET, RNASEH1, DNAJC3, LHX1, LRP1, ANK2, LOXL2, PITHD1, SCAI, CYP2J2, MED1, BSG, TAF10, CDK5, ATP6AP2, DDX3X, TAC4, SELP, NCOA2, BRD7, ERBB3, GGCT, SIX2, SCN1B, ACVR1, THRB, BMX, PTPRA, CSNK1E, ERBB4, NOX1, PRDM8, ALOX15, CNBP, MAPK14, LTBP1, SOX4, FLCN, EIF3E, MMP8, NR1H3, FOXL2, RPS4Y1, PSMC1, CHD8, BECN1, WT1, SATB1, SPARC, COL6A2, RANBP2, CCDC12, PBRM1, RYK, PRKCD, NFIC, FA2H, SMC1B, TBXA2R, MYOC, SRGN, SERPINA3, PIN1, PLAT, CTSB, B4GALNT1, HNF4G, CYB561A3, CD163, ARF3, PAK1, PROM1, LIMS1, PAX6, PTPRR, ATF1, RTN4, ZYX, KLK6, IMMT, GSK3B, IRF1, IL17RA, CLCN5, ABLIM2, OLFM2, CTSD, PRMT5, ATG5, MED4, CLCA2, PDX1, NCOA4, AQP11, CERK, SIM1, TNFRSF11B, PFN1, TUG1, HOXA5, ELSPBP1, MTCL1, GDF10, CFHR3, GSTO1, BIRC3, RXRB, CYBB, WDR83, KCNN4, COL6A3, KDM4B, RPRD1A, JUN, HBB, CYP2E1, HOXB5, PALMD, CTNND1, MTUS1, TFRC, BIRC2, SPP1, FLI1, SGPP2, VWF, ERBB2, IPMK, CCN1, NAP1L1, FGFR1, ATP6V0A1, IFNLR1, ITGA5, FECH, COL6A1, SP100, NRAS, PPIA, MMP9, CDH4, TF, BAP1, ITGA1, PRMT1, SPTAN1, EPO, RC3H2, ACVRL1, AP2A1, ZNF665, KDM3A, EBF1, LMNA, PTGS1, UPF1, APLP2, STX12, MFGE8, SFTPC, YY1, HSPB3, MOG, GMFG, LUM, CD82, HOXA9, ABLIM3, PSMB7, TM7SF2, OLR1, CRTC1, CDK19, GTF2I, MACROH2A1, HDAC4, MLXIPL, LCN2, NR4A3, PLEC, CUL4B, PAK3, FLNA, PRKCA, SAFB, HOXD10, EAF2, USP6, RANBP3L, FOSL1, NET1, TXNDC5, GNAQ, FGF10, AMBRA1, SNAI1, NRF1, FHIT, PLAA, S100A4, PLD1, APOC1, RAB2A, IKBKE, SLC7A11, KIF26B, ITCH, FSCN1, TASL, HOXA10, SRC, GDF9, PARK7, ERG, KIF3A, ATP8A2, ERCC4, PIWIL1, ZNF148, BMP2, JUP, PTTG1, BID, ACE, SIGLEC16, PLP1, HMGB2, BDKRB1, SALL4, S100A10, RASSF8, POLG, RIPK1, MFN1, ALB, PPARGC1B, AKT1, STAT5B, DCX, OSM, ARID2, AKIRIN2, RAC2, CLPP, BRAP, BMP4, MBIP, EDN3, SENP6, SMURF2, ACE2, AFM, PDGFB, WNT5A, PROC, HYAL1, SLC2A3, SOST, LRRC4C, EGFR, NLRP3, CBX7, PSMB1, P2RY4, CNR1, TLR4, STX3, MAFA, NME3, CNGA3, PF4, GPLD1, S1PR2, MGA, LIMS2, GCG, TCL1A, CNR2, MFAP4, ZNF43, DYRK1B, PSME3, DACH1, NR0B2, RNF138, FOXC1, MYOCD, P2RY2, SRSF6, INHBB, KDM8, TGFB1I1, RASGRF1, ACKR1, ITGA3, RUNX1, FGF1, SMPD3, HDGF, SENP1, RBCK1, C3AR1, RFXANK, CHRM4, CYRIA, ST14, SMARCA4, PIK3R1, ZHX2, KLHDC10, IFI16, BTBD7, TMEM79, FCGR1A, MAPK10, BIRC5, ALDH1A2, BMI1, PMM2, IL6, CCL1, MAP2K3, ACTG1, SPHK1, RCOR1, LLGL2, SPZ1, ANXA1, NR4A1, BHLHE40, ATN1, ARL5B, GABBR1, COL1A1, LY6D, WNT4, PLTP, TUBB3, CASQ2, MET, HIF1A, HERC3, LARGE1, CD300LF, SRA1, HNRNPU, PTK2B, NT5E, MLLT11, HLTF, PTK7, MED13, DUSP1, SLC12A6, TSHZ3, SIRT1, SOX11, IGF1R, CLU, CLIC4, MRTFA, JUND, HTR2B, LILRB3, FBLN5, MRPS18B, DAG1, YOD1, HAS2, JAM2, GABARAPL1, ARHGAP31, MEOX2, EDN1, MKX, CCKBR, NKX2-1, ZNF202, SDCBP, KDELR1, ZBTB20, ZNF652, ARNT2, THPO, LEF1, CDK1, YTHDF1, LTA, HSPA5, EP300, TNFRSF1B, MDK, SOX10, SOX1, ANO1, MTTP, GABPA, PDE6B, STAT1, SELENOS, CHD1L, USP49, CLEC14A, GSE1, MAP3K12, DNMT3B, APLNR, GPX5, YWHAZ, FDFT1, IDH2, KDM7A, EIF5A2, RUNX3, VCAN, ZNF708, TSC22D3, PTGS2, ENG, S100A6, CACNA1C, ELN, MTA1, PTGIS, ITPR2, HRAS, SOCS5, POLK, EPC1, MAPT, MAP3K7, HMGB1, WASF1, AKT2, SHC1, SP3, PACS2, SLC25A13, SH2B1, ISLR, WDTC1, MMP12, NREP, LAPTM4B, ATF4, P2RY12, MEF2D, SMO, PAK4, MMP2, MC4R, TGFB1, HBP1, NRXN1, C3, ADAM10, PBX2, HPX, ITGB3, SLC39A8, GRN, L1CAM, MARK4, STIM1, MASTL, THBS2, ERCC3, CTNNAL1, PAXIP1, PTK2, KNG1, DSP, TXNDC2, NCOR2, FFAR3, STAT4, MBD2, TPM3, SGTA, CHUK, FERMT2, EIF2B5, ABCB6, CST5, GIPC1, LARP1, RAF1, IREB2, RILP, BPI, PDCD4, ATP2A2, CYP7A1, DSPP, BRAF, CCN4, SSTR2, SETD2, FZD8, GLIPR2, BIN1, GDF15, IL11RA, FOXA2, BMPR1B, COL4A1, COPS5, CLDN7, CDKN2A, CYP1A1, TNFSF13B, F10, ST6GAL1, MAP3K21, SLFN11, COL11A1, TPH1, PPP2R5B, TNFSF14, ANXA7, HFE, SLPI, ACSL4, AHR, NME1, PPM1A, GAB2, LIN28B, TNFRSF18, IHH, KAT2A, SCAP, CHCHD10, ZNF277, MIF, NR3C1, RXRG, KRT5, C1QTNF1, PRKCB, RGS10, TCOF1, RBBP5, ALK, FOXA3, NOX4, CFB, CX3CL1, EZR, RNF187, SRRM1, PPM1E, SOX6, VCP, KMT2C, PRKCQ, CLN5, E2F3, RIGI, ECSIT, TIMP4, IFNGR1, CLTB, COX4I1, NSRP1, VLDLR, CCNC, TEAD3, SUPT16H, GALNT2, SOX2, ITGB2, ESR1, MAOA, CSF1, FGF8, IRF2BP2, SEMA3F, NTRK1, LAMTOR1, PSMA1, PLN, TFAM, FUT8, HGF, WNT5B, S100A8, PLA2R1, CCN2, CREB3L1, MOAP1, TCF21, CSF1R, FTMT, ADAM9, LRRFIP2, LMNB1, STK17A, PRKD1, TARDBP, TP73, BLACAT1, NDUFA13, NHERF1, EPAS1, PCYT1A, AMOTL2, CDH2, DIRAS3, PRKAA2, BCOR, MAP1B, GDF11, BARX2, NFATC4, DIO3, SGCB, TSC22D1, PKHD1, PKP2, MCAM, TINCR, CRADD, CLDN2, CX3CR1, CTNNA1, ANTXR2, PGD, CDH1, PADI2, CKAP4, ATIC, RCE1, ORM1, GPR15LG, TWF2, BRIP1, CREB3, MVP, GALNT3, SOX3, MAP2K7, PDE3B, METTL14, THBS4, SERPINE1, IL7, HDAC2, FST, ADGRF5, XBP1, TMPO, NEUROG1, FRAT2, FOXA1, NOP2, KRT14, SESN2, HRG, PCGF2, CD24, SERPINA1, DDR1, FGF19, NFKBIA, SEL1L, ATP7B, KDM5A, FGFR4, E2F1, SH3GL1, PLAUR, HIF3A, DRD2, WDR5, KLF11, YES1, RFX5, ST8SIA1, GATA1, BMP1, PFKFB3, LILRB1, ATF6, RETREG3, NFAT5, H1-6, SCX, KDM6A, NFATC1, CSF2, PHF12, CXCL1, KPNA2, ELF4, SFN, NANOG, FOXF1, GH1, UFC1, TGFB2, IL3, ADIPOQ, TFAP2B, PRL, SMARCB1, MED16, PALLD, ATP7A, POLR3G, NQO1, LY96, FAAH, MAP3K3, CYP4A11, INSIG2, KAT2B, FKRP, LGALS3BP, RASSF5, PTPN6, MGAT1, ETV5, ETV4, DPAGT1, IFT88, FAT1, IGFBP4, IGFBP3, CCL18, IL1A, STS, F7, NR1I3, RBPJ, SULT1E1, RPL9, TMTC3, JAG1, SPRY1, NFYB, ARHGAP5, NFKBIB, PIK3CA, GBA1, CENPN, ERN2, NOTCH3, LDLR, PTBP1, HCAR1, SLC13A1, LOX, ABRA, SNED1, STAG3, UBA1, RAC1, NRDE2, MMP1, ABLIM1, HNRNPR, MAP3K5, RORC, APEX1, GAK, PLRG1, ARHGEF2, ASH2L, VCAM1, IRAK3, DNMT1, IGFBP5, GATA2, ETV7, CLK3, HEXIM1, DDX17, ATF2, MAP2K4, TRIB3, MAPK11, TREM2, IL1RN, CEMIP, TP53, TFEC, ZNF384, NRG1, DNASE1, CBL, TNFSF12, CDC42BPB, C9, REL, AGTR1, LGMN, OTX2, SAA1, SGCD, CRP, TNC, HP1BP3, CDK5RAP3, ITGAV, ASXL2, TMBIM1, SYT11, GDNF, RAPGEF3, PSMB11, EDNRA, RHBDF1, CHI3L1, DGKE, ENO1, PIKFYVE, TOP2B, PPP3CA, CEBPB, MAP2K6, YWHAG, TRPV4, BDNF, PRNP, ATP2B2, SNRK, PHEX, ANPEP, RBM20, EIF2AK4, TBXT, IL17F, S100A16, MTOR, EGFLAM, MYO1B, IL20, ITGA2, NR4A2, PTGER1, TBP, ACKR3, EPOR, PGK1, PLCG2, KITLG, ADRB1, CGA, SSRP1, IKZF1, YBX1, AGT, CDON, WNT7A, FDXR, IL13, ELK1, COL4A3, HMMR, MAZ, QKI, STK40, FOXN2, GRIN1, TNFSF15, NSUN6, HDAC8, ABL2, KLF5, FGF7, MAPK9, NCOA3, E2F4, PLA2G4A, EFNA1, ABCA4, PIAS3, SOX17, MAP2K1, NF2, S100A9, KDM6B, NR5A2, TERF2IP, ADAMTS12, SERPINC1, ECE1, PTHLH, KRAS, FZD4, CDH13, PAX3, EIF2B2, UACA, IL1R1, RAPGEF4, CFTR, INHBA, AMOTL1, JAK1, HBEGF, VPS18, F2, HM13, PTPN23, TJP1, EEF2K, LMO2, RAD21L1, ZBED6, GPS2, LPAR3, IL6R, KCNIP3, FBXO32, PSMB5, EGR1, PDIA6, JAK2, SLC15A4, ENPP2, C5, TRADD, IGF2BP1, GPX8, MAVS, SSBP1, RALBP1, CDCP1, CUL3, IRF2, ISG15, RNASEH2A, KMT2D, PDE8A, MIA, APOE, HOXD3, BBC3, SFTPD, DLL1, IGFBP2, ADCYAP1, MCM7, FASLG, PIEZO1, DYSF, CD1B, SIX5, PHIP, XIAP, REN, CAV1, EOMES, TGFBR1, BAG2, PAK2, LGALS3, USP7, PYGO2, PI16, SFRP1, ALDH2, S1PR1, PRKCI, EFNA3, KLK10, C2, KLF17, SLC52A1, CADPS, DPP4, TSC1, KCNJ10, DUSP10, RNF31, MAFK, NLRC5, NOSTRIN, DRAP1, WNT3A, MEF2C, BAX, FOXC2, CD81, PTGER2, APP, APOA1, IL7R, ZBTB16, STK4, ICMT, IFI30, FOXO1, TAF4, CAPNS1, ZNF106, CITED2, LTBR, CDH5, BTC, DOHH, TNFRSF1A, EZH2, HOXC6, IL17B, WBP2, RNF152, GNA15, GSKIP, TERT, CSRP3, FOXF2, F9, TAOK2, GLIS1, RTN1, MSI2, SMARCD3, MAPKAPK2, SCUBE3, NOTCH2, GNAS, ATM, IL22, HNRNPA1, HAND2, PNPLA7, RUVBL1, NFE2L2, SLC40A1, ARID1A, PCSK9, CETP, SREBF1, CXCL10, OMA1, PROKR2, TRAF3IP2, STEAP3, TFAP2C, SAV1, PPP2R5E, MAP3K14, MNT, CTSA, PSEN2, MAFB, TFAP2A, GIT1, FBLN2, ASGR1, MED25, TEAD4, CXCL8, A2M, TYROBP, TIMP3, ROCK2, RPL13A, TIMP1, NCAPG, TWIST1, TRMT13, RAD21, KRT17, ATP6V0A2, SENP2, LGALS8, RICTOR, HTRA1, IFNAR1, CASR, HDAC6, PKM, EN1, DES, SIGLEC1, LAMB2, NPR1, NNMT, HSPA4, TUT1, NCF1, NOS2, ESR2, DNAJB6, SMAD1, RECQL4, CHRNA7, HSF2, VIM, PPARGC1A, USP15, SIGLEC8, IRS1, CNTF, IGF1, THAP11, ID1, COL1A2, SEPTIN5, HSP90B1, GPX1, ITGA11, LAMP2, LY6E, SNAP23, DKK1, DPYSL2, NAMPT, HNF1A, SCGB3A2, HHEX, MECP2, CXCR4, SF1, CTSS, SCD, FAM3B, USF1, P2RX4, LCAT, RPS15, ACOT8, ATF3, NOTCH1, IFNA2, MRTFB, RC3H1, RGS6, USP22, PLIN5, NFKBID, NFYA, LOXL1, CDK6, IL17RC, KLK1, TXNRD1, IRF4, SOD1, ATP2A1, THRA, VGLL3, HEY2, MTO1, TIFA, TNFAIP6, STMN2, DPH2, NFIX, ZNF143, OSMR, TGFA, FKBP4, GABARAP, DNAJC24, SBDS, FHL2, EFEMP2, ABCB4, ABL1, IL1B, TRAF2, KAT5, CHD5, PARP1, ADRA1B, MMP13, EIF2A, NRG2, PNN, GRK2, REXO4, KLF3, VTN, DSG2, CIITA, CD40LG, OCLN, POLE2, CASP8, PKD1, S100P, DNAH8, SCARB1, PLK1, XDH, APAF1, AGER, ITGA6, EPHX2, DHRS7, WFS1, MMP11, GLIS2, PDPN, TLN2, SNAI2, HMG20A, BRD2, H1-2, PHF2, ST6GALNAC1, GDF2, TNFRSF12A, RLN2, PDGFRB, PRKAA1, MYO6, PC, P2RY1, LDHB, KDM3B, CCL15, DICER1, MAPK3, CLEC1B, MCF2, USP8, DNAJA4, C5AR1, CD9, LIPC, RHO, AIF1, SIX1, GAPDH, CCN3, EGFL7, IL10, AIRE, NGF, RHOA, TOR1A, SEMA7A, SPI1, KLF2, MAP2K5, MYOF, UBB, NCF2, SFMBT1, CCR1, PSMB4, ACADS, AREG, RUNX2, SREBF2, ZAP70, SP1, NOS3, LTB4R2, LPL, SIN3B, ANXA2, NR3C2, HES1, THRAP3, TPM1, IGFBP7, TNFSF10, IGF2, PPARG, FEZF1, CCR5, NR1I2, ADAM12, THEMIS2, LMO4, IFNG, FOS, GBP1, BMPR2, HTT, MAT2A, PIK3CB, HOXC8, VDR, SORL1, TREX1, HMGA1, TP63, CD28, CFI, PFDN6, SSPN, ECM1, PHLDA1, USF2, DIDO1, PYCR1, BCL2L1, ACOX1, DYNLRB1, TGFB3, SIRT6, PFDN2, TFCP2, TSKU, CASP6, PRKCZ, GRHL2, RYR2, ETS2, PJA1, PTH, MYBL2, EHF, ELOVL3, ATMIN, ILF2, IL11, BNIP3L, LASP1, MLC1, RAB7B, MIGA2, PBX1, NR1D2, ITGB5, GPNMB, GLI1, CYP19A1, MDM4, SOD2, SUCO, DDX5, DAB2IP, BMP6, PPARA, FOXP4, GRAMD4, CPE, HDAC3, MGP, PTEN, ZC3H13, ITIH1, AK1, ADAM15, IL33, TDG, HDAC7, KDM5B, ADRA1D, GPD1, SHH, TLL1, CDC42, PTP4A3, CELA1, GALNT6, SIM2, TLR3, TRIM3, GNA14, TLN1, ZNF100, FOXD2, P2RX7, DKC1, MXD1, MUC4, FBXL17, SLC9A9, CD40, ROCK1, LMF1, VAV3, RNF11, PUF60, AGTR2, RGS2, KDM1A, LPXN, CNTNAP1, TEAD2, UBQLN2, PPBP, CLDN1, DNM1, GNA12, LGR5, SULF2, GNRH1, KEAP1, GBX2, LAMA4, PFDN5, RBM3, SERPINH1, SMG6, WWC1, RPTOR, ITGA4, DACT1, GSR, FUS, CLEC4G, RALA, CLOCK, RXRA, COL9A1, TPST1, MYCBP, ACVR2A, GSTT1, MST1, S1PR3, GAST, EIF2AK3, POSTN, PML, YAP1, USP26, CDKN1A, GBP2, IDH1, RARB, FKBP10, APOB, MYD88, ZNF528, PEBP1, INSR, SIRT3, SPINT2, ARNT, CTBP2, ADA, ACTA2, EIF3M, HOXB8, SLC22A5, SRF, LONP1, CCL3, ADAMTS5, SUMO2, CALR, ASPN, FRS3, PRKG1, NKX2-3, GSDMB, HEPH, METTL3, FKBP5, PPIF, NLRP12, GIMAP1-GIMAP5, RARRES2, CCND1, S1PR4, RARA, PTBP3, SMCR8, BRD4, LIN28A, PRCC, MYF6, CCR2, PLCB1, NFYC, PLAU, THEM6, THY1, VIPAS39, UPF2, LIPG, IL10RA, FGF21, PDGFC, TEAD1, PRR11, KIF21A, FOLR1, SERPINB7, KDR, NOTCH4, GPBAR1, CCN5, IL36A, PGR, TNFSF8, GALNT14, PRKN, AXL, COP1, CHADL, AQP1, ZNF410, ITGB4, NFKB1, FSTL1, CYGB, SUMO1, TOM1, CDH11, TNFRSF6B, EHD1, TWIST2, PCBP1, EGR3, TMPRSS6, CREB3L2, PRR5, GABARAPL2, COL4A2, ELL2, ETV1, GNRH2, ORC3, GMNN, LAMC1, BACE2, ZNF431, CSDE1, E2F5, IBSP, ICAM1, STXBP3, TCF3, ILK, PKIA, CPXM1, PRR13, DDX21, FH, SLC30A5, TAP1, CDKN2B, ERN1, CD14, RETN, UCHL1, PKNOX2, INS, LIPE, RNASEH2B, APLN, PDCD5, OPRM1, CHIT1, MB, NPPB, MUC1, SDHB, DPF3, FMR1, CCL5, LPAR1, FOXP3, SERPINB3, TET2, TFEB, VBP1, PARP10, CAT, RBM5, TRIM28, IRF2BP1, SNCA, FOSL2, SPTLC2, PROCR, LPA, CBX5, NUCLEOLIN, CHD1, HNRNPK, HTR1A, CALHM1, SAFB2, HNRNPA2B1, CFD, IL32, ZFHX3, SP110, EHD4, PDLIM2, FTL, NDRG1, ALKBH5, CEACAM1, PTPN3, S100A14, PTPN9, CXCR3, DLGAP1, AKR1B10, SHBG, TUB, MYC, TNFRSF14, MZF1, TRIM55, RGCC, ELANE, RASSF1, FPR2, TXN, DMD, ZNF254, PDGFA, PTP4A1, HNF1B, ASAH1, WIF1, SUMO3, MGAT5, BAG4, SMYD1, GGCX, IKBKG, THBS1, FICD, CDKN1B, TGFBR2, GLB1, BMP10, TBC1D16, TFE3, STAT5A, MFAP5, FDX2, MYCL, BCL6, LPAR2, FOXO4, FTO, MCAT, MYRF, LIF, TGM2, BCL2, TNFSF11, ADAM19, CD247, LEPR, NCAM1, ITGBL1, BTRC, ADRA1A, VPS41, COL3A1, HMGCR, ATP5F1A, SKIC2, CNGB3, NFKB2, CCL2, COMMD1, SLC8A1, SMAD5, PDPK1, STX18, FBXL5, HAO1, ENTPD7, XRCC6, ID3, LRPAP1, SOX7, CMA1, STAT3, IL6ST, TRIM24, NEDD4, TAT, CIRBP, DDR2, FOXL1, WNT1, IFNB1, MYOD1, RRP1B, ARRB1, SUZ12, CTBP1, CEBPA, VEGFB, TRIM2, EIF6, SAT1, INSIG1, F2R, EPN3, LEP, DNMT3A, CREB1, MYADM, ZBTB33, BTG2, RBM39, BCKDK, POR, ETS1, KDM2B, SOAT1, CD47, UCP1, ABCB7, KL, HPSE, ITIH2, LGR4, NEDD9, ADGRE2, COL10A1, SYVN1, NAA10, CCL11, SMARCA2, MMP3, H2AX, CLTA, NR1H2, CYBA, FASN, EGF, SND1, ELK3, COLQ, IL19, SUCNR1, TXNIP, CTF1, THSD4, RB1, EGR2, CLIP1, ELAVL1, KLC1, GATA6, HSPB2, FANCC, PTAFR, SPRY2, CRYAB, PRKCE, HNRNPH3, FILIP1, PCBP2, ROR1, SFRP4, ITGAM, NEIL2, ESRRG, NRIP1, ITGB1, PARPBP, LAMA2, MYCN, MKNK1, HPGDS, ZDHHC2, F2RL1, PACS1, SFPQ, HSD11B1, GPR4, PODXL, PTP4A2, ZC3HAV1, GTF2H4, IRF3, ITM2C, CPEB1, SOCS3, NFU1, HTATIP2, IL18, STAP2, CRABP1, MEST, CLEC11A, GAS6, NR1H4, NKX3-1, DLX1, SMARCA5, ATP5IF1, FN1, IGFBP1, UBA5, VHL, ELF3, MAP4K4, GREB1, ATXN3, PPP1R13L, TSPO, PTCH2, HECTD2, UQCC3, ADM, TERF2, EPHA2, PECAM1, PPARD, PLCG1, CIP2A, VSNL1, TCIM, MYB, ZNF496, TNFAIP3, MLX, HK2, NBEAL2, ANTXR1, TAF4B, BSCL2, HSF1, FOXM1, SMPD1, APOM, TNFAIP8, CTSG, ZBED1, NFE2L1, BMP7, SMAD7, TLR2, PGF, GSN, SKIL, IKBIP, PUM3, HDAC1, CREBBP, LMX1B, OGG1, MTSS1, NPC1, CARM1, AMOT, AR, ADAM17, SPOCK1, SRSF1, PSMD8, ONECUT1, EGLN1, RELB, GIP, IL9, CDH3, LDB1, ING1, MAP3K1, WDR4, UBD, PSEN1, ANGPT1, TP53RK, ANGPT2, SERPINF1, TAC1, CDC73, ILF3, CR1L, MTBP, ZEB2, FBN1, ITGB6, DEPTOR, PLG, DKK4, RRM2, SIN3A, CAPN3, HOXD13, ITGB8, MGAT3, FSHB, ACVR1B, LTBP2, NELFB, HSPA9
